Paper: PMC10084792
Source: Rummagene, which extracts columns of genes from supplementary tables. Genes are given as human symbols even where the study used another organism, and not in the table's order.

Column: fneur-14-1119326.nxml--Unnamed_0
Caption: of uncertain significance (VUS) in PSEN2 (p.H169N, and p.V214L) in five unrelated EOAD families (**Table 1**)  Rare variants in AD-related genes identified in this studyGeneAPPPSEN1PSEN2GRNSORL1
Genes (5): APP PSEN1 GRN PSEN2 SORL1
